Paper: PMC11996863
Gene lists read by software from the paper's tables and supplementary files (Rummagene). Names were converted to human gene symbols, whatever the organism studied; row order is not kept.

Column: jci-135-183513-s176.xlsx-Table_1-Table_S1_Insulin_stimulated_phosphorylation_changes_in_CTL_iHeps_Raw_mean_values_expressed_in_log2
Genes (299): ABI1 ABI2 ACIN1 ACLY ADCY9 AFDN AGFG1 AHNAK AKAP11 AKAP12 AKAP17A AKT1S1 AKT2 AMOTL1 ANAPC1 ANK3 ANKS1A AP1AR AP3S1 ARAF ARHGAP32 ARHGEF12 ARHGEF17 ARHGEF18 ARHGEF7 BAIAP2 BCL2L11 BCL2L14 BCR BLTP1 BMP2K BNIP3 C11orf52 C1orf116 C2CD5 C6orf132 CAMSAP3 CARMIL1 CAV2 CBARP CCAR2 CCDC124 CCDC50 CCDC6 CCT2 CDKL5 CEP170 CEP170B CGNL1 CHAMP1 CHMP2B CIC CKB CLEC16A CLIC6 COBLL1 CSNK1D CTNND1 CUL4A DAXX DCAF5 DCP1A DEK DENND1B DIP2B DIS3 DLG5 DMXL1 DOCK5 DOCK7 DOP1A DSP DST EDC3 EEF2K EFS EHBP1L1 EHD2 EIF3B EIF4B EIF4EBP2 EPB41 EPN1 ERBB2 ERBIN ETFA FAM193A FARP2 FGD6 FLNB FLNC FOXK2 FOXO1 FOXO3 FOXO4 FRS2 GAB1 GAB2 GAPVD1 GAREM1 GIGYF2 GIT2 GJA1 GOLGA4 GPATCH8 GRIP1 GSK3A GSK3B HBP1 HBS1L HOMEZ HSPD1 HTT IGSF1 IMPDH2 INPP5F IRS1 IRS2 IWS1 KANK1 KANK2 KAT2B KIAA1217 KLF3 KRT8 LARP1 LATS1 LBH LMNA LRCH2 LUZP1 MADD MAF1 MAP1A MAP1B MAP4K4 MAPK1 MAPK3 MAPKBP1 MARCKSL1 MARK3 METTL1 MICAL1 MINDY1 MINK1 MLEC MPDZ MPST MRTFA MRTFB MTCL1 MTSS2 MXRA7 MYO9B NCK1 NCK2 NCKAP5L NDRG2 NDRG3 NEDD4L NEK9 NFATC2 NHERF1 NHSL1 NHSL2 NHSL3 NOP56 NSD2 OBSCN OSBPL10 PACS1 PALM2AKAP2 PANK2 PANK4 PARD3 PARP1 PARP4 PATL1 PCBP2 PDCD4 PDE12 PDE3B PDLIM1 PEAK1 PFKFB2 PHF8 PHLDB1 PHLDB2 PHRF1 PIP4P1 PITPNM2 PKP2 PKP4 PLEC PLEKHA4 PLEKHA5 PLEKHF2 PLEKHG6 PLLP PLPP6 PLXNA1 PPFIA1 PPIP5K2 PPP1R18 PPP1R3G PRKAA1 PRP4K PRPF38B PYGO2 RAB11FIP2 RAB11FIP3 RABEP1 RALGAPA2 RAP1GAP2 RBM5 RGS12 RHBDF1 RHBDF2 RIC8A RIN2 RNPEP RPL34 RPS6 RPS6KA3 RPS6KB1 RRAGC RREB1 RTKN SACK1H SDC2 SENP2 SERHL2 SERPINB9 SF3B2 SGTB SH3D19 SHC1 SHROOM2 SIPA1L3 SLC20A1 SLC7A11 SLCO4A1 SNRK SOS1 SPATS2L SPEN SPHK2 SPIRE2 SPRED2 SPTAN1 SRP72 SRRM1 SRRM2 STK11IP STK39 STMN1 STRN4 STX12 SUGT1 TAF9 TBC1D2B TBC1D4 TBC1D5 TC2N TCP11L2 TGFBR2 TMEM41B TNS1 TP53 TP53BP2 TPR TRIM24 TRIM28 TRPM7 TSC2 TYRO3 UBAP2L UBE2H URI1 USP24 USP35 UTP18 UTRN VAPA VASP VIM VIPAS39 WASHC2A WDR20 WDR62 WIZ WNK1 WNK3 YES1 ZC3HC1 ZFP36L1 ZFP36L2 ZNF185 ZSWIM4

Column: jci-135-183513-s180.xlsx-Table5_bas_t2d_stats-Table_S5_Basal_phosphorylation_changes_seen_in_Control_and_T2D_Raw_values_are_expressed_in_log2_mean
Genes (454): ABL2 ABLIM1 ACTG1 ADAM17 ADAM19 ADCY5 ADGRG2 AHNAK AKAP11 AKAP12 AKT1S1 ALB ALMS1 AMOTL1 ANK1 ANK2 AP3S1 AP4M1 ARAF ARHGAP17 ARHGEF10 ARHGEF11 ARHGEF12 ARHGEF17 ARHGEF5 ARK2N ASF1A ATP11C ATP8B1 BACH2 BAD BASP1 BCAR3 BCAT1 BCL7C BCOR BICC1 BIN1 BLTP3B BORCS6 BPNT2 BRD4 BUD13 C2CD5 C6orf132 CAMK2D CAMK2G CAMSAP1 CAPRIN2 CARMIL1 CASK CAV2 CCAR2 CCDC120 CCDC85C CCDC88C CCDC9 CD2AP CD46 CDC42EP1 CDC42EP3 CDC42SE1 CDK13 CDK16 CDKL5 CFTR CGN CHAMP1 CHD8 CKAP4 CLDN3 CLDN6 CLTRN CMIP CNPY4 COBL COG5 COPS2 CPSF7 CREBBP CRIP2 CSNK1D CTNNAL1 CTTN CUX1 DAPK3 DARS1 DBN1 DBNL DCAF1 DCP1A DCP1B DCTN4 DDI2 DENND4A DENND4C DHX9 DICER1 DIP2C DKC1 DMXL1 DMXL2 DNM1L DOCK1 DOP1B DOT1L DPY19L1 DSG2 DSP DST DTNA DUOX1 DYNC1H1 EDC4 EFR3A EGFR EHBP1 EIF2AK3 EIF3A EIF5B EML3 EMSY ENTREP1 EP400 EPB41L1 EPB41L3 EPN1 EPS8L1 EPS8L3 ERC1 EVA1B FAM117B FAM171A1 FAM219A FBLIM1 FGA FGFR3 FGG FILIP1L FLNA FLNB FLRT3 FOXO3 FRS2 GIT2 GLCCI1 GORASP2 GPRC5A GRAMD1A GRAMD1B GRIP1 GYG2 H1-0 HAUS6 HECTD1 HEXIM2 HGSNAT HIF3A HIRIP3 HMGXB4 HNF4A HNRNPU HSD17B11 HSPG2 IL6ST IPO7 IQSEC1 IRF2BPL IRS2 ITPR3 JCAD KANK1 KANK4 KBTBD11 KCNJ13 KDM2B KIAA0319L KRT18 KRT19 KRT8 LMO7 LRATD2 LRCH1 LYSMD1 MAP1B MAP1S MAP2 MAP2K4 MAP3K1 MAP4K4 MAPRE2 MARK1 MARK3 MAST2 MEF2A METTL16 MFF MFSD6 MIA2 MIA3 MICAL1 MICALL1 MIDEAS MIER1 MKNK2 MLEC MLIP MPDZ MSH6 MTSS1 MVB12A MYBPC3 MYH10 MYL12A MYL7 MYO18A MYO9B MYOF NACA NADK NASP NBEAL2 NCK2 NCKAP5L NCOA7 NFATC2 NFATC2IP NHERF1 NHS NHSL3 NMT1 NRBP1 NRBP2 NUMB NUMBL NUP214 NUP35 OBI1 OBSCN OCIAD1 OFD1 OGFR OPTN OTUD7B PACS1 PAICS PAK1 PAK2 PAK4 PALM PALM2AKAP2 PARD3 PAWR PBXIP1 PCBP2 PCM1 PCYT1A PDXDC1 PEX1 PFKM PGCKA1 PHACTR2 PHF6 PHLDB2 PI4KA PIEZO2 PIK3R4 PLEKHA6 PLEKHH1 PLN PLS3 PODXL POLR2A PPFIA1 PPIP5K1 PPP1R12A PPP1R1A PPP1R3D PRICKLE2 PRKAA2 PRKAR1B PRKCB PRKCG PRKCH PRKD2 PRKDC PRPF31 PSIP1 PTPN12 PTPN13 PTPN14 PUM1 RAB9A RALGAPA1 RALGAPA2 RANBP2 RASAL2 RBM15 RBM20 RBMX RBSN RCOR2 RCSD1 RECQL5 REEP3 RELL1 REPS1 REPS2 RFX7 RHBDF1 RHPN2 RIF1 RIPOR2 RNF123 RPLP2 RPS29 RPS3 RPS6KA1 RTKN SACK1F SAMD4B SARM1 SCAF1 SCAF11 SCAF8 SCAMP3 SCARF2 SCRIB SDC2 SDK2 SEC16A SEMA6A SF3B1 SF3B2 SFSWAP SH3GL3 SHROOM2 SHROOM3 SIPA1L1 SIPA1L3 SLC12A4 SLC20A2 SLC2A1 SLC38A10 SLC4A2 SLC6A13 SLC8A1 SLX4IP SMARCAD1 SMTN SNTB2 SNX15 SON SORBS1 SORBS2 SOX6 SPECC1L SPEN SPHK2 SPP1 SRP72 SRPK2 SRRM1 SRRM2 SRSF4 SRSF7 SSH2 SSRP1 STARD3NL STK10 STX17 STX4 SUDS3 SUGP2 SUPT5H SYAP1 SYNPO2L SYTL2 SYTL4 TAF7 TBC1D1 TBC1D4 TCEAL3 TCOF1 TDRD7 TEX2 TFEB THOC2 TJP1 TMEM131 TMEM192 TMEM245 TMPO TMSB4X TMX2 TNFAIP3 TNS2 TOR1AIP1 TP53BP1 TPM1 TRA2B TRIM28 TRIM9 TRPS1 TSHZ3 TTC28 TTN TXLNG UBA1 UBAP2L UBE2J1 UBE2O UBE2Z UBN1 USP14 USP24 USP36 USP42 UTRN VAPA VASP VAV2 VCL VGLL4 VIM VPS26B WAC WARS1 WDR20 WDTC1 XIRP1 XPR1 YAP1 YEATS2 ZBTB46 ZC3H12C ZC3H13 ZC3H4 ZDHHC8 ZFHX4 ZFP36 ZFP36L1 ZMYND8 ZNF318 ZNF423 ZNF451 ZNF524 ZNF608 ZNF609 ZNF687 ZNF768 ZPR1 ZSCAN21 ZYX

Column: jci-135-183513-s181.xlsx-Table_6_gend_PP_stats-Table_S6_Gender_phosphorylation_changes_Raw_values_expressed_as_log2_mean; jci-135-183513-s181.xlsx-Table_6_gend_PP_stats-Unnamed_11
Genes (1384): AAK1 AATF ABCC1 ABCC5 ABL2 ABLIM1 ACACA ACIN1 ACTG1 ACTN1 ACVR2A ADAM17 ADAM19 ADCY5 ADD3 ADGRG2 ADGRG6 ADNP ADSL AFDN AFTPH AGAP1 AGFG1 AHCTF1 AHDC1 AHNAK AHNAK2 AKAP10 AKAP11 AKAP12 AKAP13 AKNA AKT1S1 AKT2 ALB ALDH9A1 ALDOA ALKBH5 ALMS1 ALPK3 ALS2 AMOTL1 AMPD2 ANAPC1 ANK1 ANK2 ANK3 ANKHD1 ANKRD17 ANKS1A ANO6 ANXA5 AP1M1 AP1M2 AP2M1 AP3B2 AP3M1 AP3S1 AP4M1 APBA1 APBB2 APC APLP2 ARFGAP1 ARFGEF1 ARFIP1 ARHGAP1 ARHGAP17 ARHGAP21 ARHGAP23 ARHGAP28 ARHGAP29 ARHGAP31 ARHGAP45 ARHGAP5 ARHGAP6 ARHGEF10 ARHGEF16 ARHGEF17 ARHGEF2 ARHGEF5 ARHGEF7 ARID1A ARID1B ARMCX3 ARVCF ASF1A ASH2L ASPH ATF2 ATF7 ATF7IP ATN1 ATP11C ATP1A1 ATP7A ATP7B ATP8B1 ATXN1 AUTS2 BABAM1 BACH2 BAIAP2 BAIAP2L1 BASP1 BAZ1A BCAP31 BCAR3 BCAT1 BCL2L13 BCL2L14 BCL3 BCL7C BCL9 BCL9L BCLAF1 BCOR BCR BICC1 BICRA BIN1 BIRC6 BLTP3A BLTP3B BMP15 BMP2K BNC1 BNIP3 BOD1L1 BOK BOLA1 BORCS6 BPNT2 BPTF BRAF BRD4 BRD7 BRD9 BRF1 BRSK2 BTBD2 BTF3L4 BUD13 C1orf116 C1orf226 C1orf35 C6orf132 CAAP1 CAD CALCOCO1 CALD1 CALU CAMK2D CAMK2G CAMSAP1 CAMSAP2 CAMSAP3 CAPRIN2 CARHSP1 CARMIL1 CASC3 CASK CASKIN2 CAV1 CAV2 CBARP CBFA2T2 CBX3 CBX4 CBX8 CC2D1B CCAR2 CCDC124 CCDC186 CCDC6 CCDC85C CCDC86 CCDC88A CCDC88C CCDC9 CCNL1 CCNT2 CCNY CCNYL1 CCSAP CCT2 CD2AP CD2BP2 CD46 CDC42BPG CDC42EP1 CDC42EP2 CDC42EP3 CDC42EP4 CDC42SE1 CDH1 CDH10 CDH6 CDK11B CDK12 CDK13 CDK16 CDK18 CDK2 CDKL5 CDKN1A CDR2L CDS2 CEP131 CEP135 CEP162 CEP170 CEP170B CEP350 CEP68 CERT1 CETN2 CFL1 CFTR CGN CGNL1 CHAMP1 CHD2 CHD4 CHD7 CHD8 CHGA CHLSN CHMP2B CHMP7 CIC CIRSR CKAP4 CKB CLASP1 CLASP2 CLASRP CLDN23 CLDN3 CLDN6 CLEC16A CLIC6 CLIP1 CLK2 CLK3 CLMN CLTRN CMIP CMTR1 CNNM3 CNOT12 CNOT2 CNP CNPY2 CNPY4 COBL COBLL1 COG5 COPA COPE CPS1 CPSF7 CRACD CRAMP1 CRB3 CRK CROCC CRYBG1 CRYBG3 CSNK1D CSNK1E CTBP2 CTNNA1 CTNNA2 CTNNAL1 CTNNB1 CTNNBL1 CTNND1 CTNND2 CTPS2 CTR9 CTTN CUX1 CWC25 CWF19L2 CXorf38 CYB5B CYLD DAAM2 DAB2 DACT3 DAGLA DAPK3 DARS1 DBN1 DBNL DBR1 DCAF1 DCAF5 DCBLD1 DCP1A DCTN4 DDI2 DDX20 DDX3X DDX55 DENND1A DENND1B DENND2B DENND4A DENND4C DENND5B DEPTOR DHX9 DIP2A DIP2B DIP2C DLG5 DLGAP4 DMTN DMXL1 DMXL2 DNAAF5 DNAJC2 DNAJC5 DNLZ DNM1 DNM1L DNMBP DOCK1 DOCK4 DOCK5 DOCK6 DOCK7 DOCK9 DOT1L DPF2 DPY19L1 DPYSL3 DSC2 DSG2 DSP DST DTNA DTNB DTX3L DUOX1 DUOX2 DUOXA2 DVL2 EDC4 EEF2 EEPD1 EFR3A EGFR EGLN3 EHBP1L1 EHD1 EI24 EIF2AK3 EIF3A EIF3B EIF3C EIF4B EIF4E EIF4EBP1 EIF4EBP2 EIF4ENIF1 EIF4G2 ELF2 ELK1 ELOA EMD EML3 EMSY ENAH ENO1 ENO2 ENSA ENTREP1 EP300 EP400 EPB41L1 EPB41L2 EPB41L3 EPB41L4B EPHB3 EPN1 EPN2 EPS8L1 EPS8L2 EPS8L3 ERBIN ERC1 ERO1A ESYT2 ETV3 EVA1B EXOC1 EXOC2 EXOSC7 EXPH5 FAF1 FAM110C FAM114A1 FAM117B FAM135A FAM13A FAM161A FAM171A1 FAM171A2 FAM193A FAM219A FAM53C FARP1 FARP2 FBLIM1 FBLN1 FBXL2 FBXW9 FERMT2 FGA FGF13 FGFR3 FGG FILIP1L FIP1L1 FLNA FLNB FLNC FLRT3 FNBP1L FNBP4 FNIP1 FOXA1 FOXJ2 FOXK1 FOXO1 FOXO3 FRS2 FRY FUNDC2 FXR1 FYB2 FZD6 GAB1 GAB2 GAPDH GAPVD1 GAS2L1 GAS7 GATAD2A GDAP1 GEM GIGYF1 GIT1 GIT2 GJA1 GLI3 GLI4 GLUD1 GLUL GNG12 GOLGB1 GOLPH3 GORASP2 GOSR1 GPALPP1 GPATCH8 GPR39 GPRC5A GPRC5C GPRIN3 GRAMD1A GRAMD1B GRAMD2B GRB10 GREB1 GRIP1 GRIPAP1 GRK5 GSDME GSK3B GSN GTF3C1 GTF3C2 GTF3C3 GXYLT1 GYG2 GYS1 GZF1 H1-0 H1-2 H1-5 HAUS6 HDAC4 HDAC7 HDGFL2 HEATR6 HECTD1 HEXIM2 HGSNAT HIC2 HIF3A HIRIP3 HIVEP3 HMGA2 HMGXB4 HMOX1 HNF1A HNF4A HNRNPA1 HNRNPA3 HNRNPAB HNRNPC HNRNPD HNRNPU HOMEZ HOOK3 HSD17B11 HSD17B4 HSF1 HSP90AB1 HSP90B1 HSPA4 HSPB1 HSPB8 HSPE1 HTATSF1 HUWE1 HYCC1 HYCC2 ICE1 IFITM10 IFT54 IFT88 IGFBP5 INAVA ING5 INO80 INPP5F INTS12 IPO7 IQSEC1 IQSEC2 IRAG2 IRS1 IRS2 ISCU ITGB4 ITPR3 ITPRID2 ITSN1 IWS1 JCAD JOSD1 JPT1 JUNB KALRN KANK1 KANK4 KANSL3 KAT14 KAT6A KAZN KCNJ13 KDM1B KDM2B KDM3A KDM5A KIAA0319L KIAA0753 KIAA1143 KIAA1217 KIDINS220 KIF13A KIF13B KIF1B KIF1C KIF26B KIF3A KLC1 KLC2 KLC4 KLF3 KLRG2 KMT2A KMT2B KMT2E KRI1 KRIT1 KRT18 KRT19 KRT6A KRT8 KSR1 L3MBTL2 LAMTOR1 LAMTOR5 LARP1 LARP4 LARP4B LARP7 LASP1 LCA5 LCOR LCP1 LDB1 LEMD2 LEO1 LIMA1 LIMCH1 LIMK2 LIN52 LMNA LMO7 LPAR1 LPIN1 LRCH1 LRP2 LRRC1 LSR LUZP1 MAGED2 MAGI1 MAN1C1 MAP1A MAP1B MAP1S MAP2 MAP2K4 MAP3K20 MAP3K4 MAP4 MAP4K3 MAP4K4 MAP4K5 MAP7 MAP7D1 MAPK1 MAPK14 MAPK6 MAPK7 MAPK8IP3 MAPKBP1 MAPRE2 MARK2 MARK3 MARK4 MAST2 MAST3 MAST4 MATR3 MBD1 MBD3 MCC MCM3 MCMBP MDC1 MDN1 MECP2 MED1 MEF2A MEPCE MFAP1 MFF MFSD6 MGA MIA3 MICAL1 MIDEAS MIER1 MIGA2 MITF MKNK2 MLEC MLIP MLLT10 MOB1A MORC2 MPDZ MPHOSPH8 MPRIP MPST MPZL1 MRTFA MSH6 MSL3 MT1X MT2A MTCL1 MTDH MTFR1 MTFR1L MTM1 MTMR10 MTMR12 MTPN MTSS2 MTUS1 MVB12A MYBPC3 MYCBP2 MYH10 MYL12A MYL7 MYO18A MYO18B MYO5A MYO5B MYO9A MYO9B MYOF NAA38 NAB1 NACA NADK NAP1L1 NASP NAV1 NAV2 NBEAL1 NBEAL2 NCAM1 NCAPD3 NCK2 NCKAP5L NCOA7 NCOR2 NDRG1 NECTIN1 NECTIN2 NEDD4L NEK1 NELFA NELFB NEO1 NEXN NFATC1 NFATC2 NFKB1 NFKB2 NFRKB NHERF1 NHS NHSL1 NHSL3 NIPBL NISCH NKTR NMT1 NOL9 NOLC1 NOP58 NRBP2 NRDC NSD1 NSF NT5C2 NTHL1 NUCKS1 NUCLEOLIN NUMA1 NUMB NUP153 NUP214 NUP35 NUTF2 OBI1 OBSCN OCIAD1 OCLN OFD1 OPTN OSBP OSBPL6 OTUD4 OTUD7B P4HA1 PABIR2 PACS1 PACS2 PACSIN2 PAICS PAK1 PAK2 PAK4 PALLD PALM PALM2AKAP2 PALMD PARD3 PARD3B PARVA PAWR PBXIP1 PCDH7 PCDHAC2 PCF11 PCM1 PCYT1A PCYT1B PCYT2 PDE8B PDHA1 PDLIM1 PDLIM4 PDLIM5 PDLIM7 PDS5A PDS5B PDXDC1 PEA15 PEAK1 PEX1 PGCKA1 PGK1 PGM2L1 PGM3 PHACTR1 PHACTR2 PHACTR4 PHC2 PHETA1 PHF20 PHF6 PHIP PHKA2 PHKB PHLDB2 PHRF1 PI4K2A PI4KA PI4KB PIEZO2 PIK3R1 PIN1 PITPNM2 PKM PKN2 PKP2 PKP4 PLCD3 PLCL2 PLEKHA3 PLEKHA4 PLEKHA5 PLEKHA6 PLEKHA7 PLEKHG2 PLEKHG3 PLEKHH1 PLN PLPP6 PLS3 PLXDC2 PML PNISR POC1B PODXL POGZ POLDIP3 POLR1F PPFIA1 PPFIBP2 PPIG PPIP5K1 PPIP5K2 PPL PPP1R10 PPP1R12A PPP1R12C PPP1R14A PPP1R18 PPP1R1A PPP1R3D PPP1R7 PPP1R9A PPP2R3A PPP2R5A PPP2R5D PPP2R5E PPP6R3 PRAG1 PRDM1 PRDM10 PRDM2 PRICKLE2 PRKACB PRKAR1B PRKAR2A PRKCB PRKCD PRKCG PRKCI PRKD2 PRKDC PRP4K PRPF31 PRPF38B PRPF40A PRPSAP2 PRR12 PRR5 PRRC2A PRRC2C PSD3 PSIP1 PSMC1 PSMD11 PTDSS2 PTK2B PTPN1 PTPN12 PTPN13 PTPN14 PTPN21 PTPRA PTPRE PTPRM PUM1 PUM2 PVR PWWP2A RAB10 RAB11B RAB11FIP1 RAB11FIP2 RAB11FIP5 RAB18 RAB3B RAB3IP RAB7A RAB9A RABEP2 RAC1 RAD23A RAD54L2 RAD9A RAI1 RAI14 RALGAPA1 RALGAPA2 RALGPS2 RANBP2 RANBP3 RAPGEF1 RAPGEF2 RASAL2 RASEF RASL11A RAVER1 RBBP6 RBM10 RBM12B RBM14 RBM15 RBM15B RBM17 RBM20 RBM26 RBM5 RBMX RBSN RCAN1 RCOR2 RCOR3 RECQL5 REEP1 REEP3 RELCH REPIN1 REPS1 REPS2 RERE REXO1 RFFL RFTN1 RHBDF1 RHPN2 RING1 RIOK1 RIPK3 RIPOR1 RIPOR2 RMDN3 RNF11 RNF123 RNF214 RNPS1 ROBO1 ROCK1 ROCK2 RPA2 RPL21 RPL24 RPL26 RPLP2 RPRD1B RPRD2 RPS2 RPS29 RPS3 RPS6 RPS6KA3 RPS6KC1 RPS7 RPTOR RRBP1 RREB1 RRM2B RSBN1 RSL1D1 RSRC2 RTKN RTN4 SACK1B SACK1F SACK1G SACK1H SAFB SAMD4B SAMD8 SAP130 SARM1 SASH1 SBF1 SCAF1 SCAF11 SCAF4 SCAF8 SCAMP3 SCRIB SCYL2 SCYL3 SDAD1 SDC2 SDK2 SEC16A SEC23IP SEMA4C SEMA6A SEPHS2 SEPTIN7 SEPTIN8 SEPTIN9 SERBP1 SERPINB9 SETD2 SETD5 SF3B1 SFPQ SGPP1 SH2D5 SH3BP2 SH3D19 SH3GL3 SHROOM1 SHROOM2 SHROOM3 SHROOM4 SHTN1 SIGIRR SIK2 SIK3 SIN3A SIPA1L1 SIPA1L3 SLAIN2 SLC12A4 SLC12A7 SLC15A2 SLC18B1 SLC1A3 SLC20A2 SLC25A46 SLC26A2 SLC26A6 SLC27A2 SLC2A1 SLC2A13 SLC34A2 SLC35B2 SLC35C1 SLC38A10 SLC38A2 SLC3A2 SLC43A2 SLC44A3 SLC49A4 SLC4A7 SLC66A2 SLC6A13 SLC7A4 SLC9A1 SLCO2B1 SLCO4A1 SLIRP SLITRK4 SLK SLTM SLX4IP SMAD2 SMARCA5 SMARCAD1 SMARCC1 SMARCC2 SMCR8 SMG1 SMG9 SMTN SMYD3 SNAPC4 SND1 SNIP1 SNTB2 SNW1 SNX1 SNX2 SNX33 SON SORBS1 SORBS2 SOS1 SOWAHB SOX6 SP2 SPAG1 SPAG9 SPAST SPECC1 SPECC1L SPEN SPHK2 SPIRE2 SPP1 SPTAN1 SPTBN1 SRC SREK1IP1 SRGAP1 SRP72 SRRM1 SRRM2 SRSF10 SRSF11 SRSF12 SRSF2 SRSF4 SRSF7 SRSF9 SSBP3 SSH1 SSH2 SSH3 SSR3 SSRP1 STARD3NL STBD1 STC2 STIM1 STK10 STK11IP STK24 STK26 STK32C STK39 STX4 STXBP2 STXBP5 SUCO SUDS3 SUGP2 SULF2 SUPT5H SURF6 SUSD5 SUZ12 SYAP1 SYN3 SYNPO SYNPO2 SYT10 SYTL2 SYTL4 SZRD1 TAF12 TAF2 TAF6 TAF7 TANC1 TANC2 TAOK1 TAOK2 TASOR2 TBC1D1 TBC1D10B TBC1D15 TBC1D4 TBC1D5 TBC1D8B TBC1D9 TC2N TCF12 TCF20 TCOF1 TCP11L2 TERF1 TESK1 TESK2 TEX2 TFPT TGFB1I1 TGOLN2 THOC1 THOC2 THRAP3 TJP1 TKT TLE4 TLK2 TLN1 TLN2 TMC5 TMEM131 TMEM132A TMEM132C TMEM163 TMEM169 TMEM184B TMEM192 TMEM230 TMEM40 TMEM9 TMEM94 TMEM9B TMPO TMSB4X TMX2 TNIK TNK1 TNRC18 TNS1 TNS2 TNS3 TOM1 TOM1L1 TOMM34 TOPORS TOR1AIP1 TOR1AIP2 TP53BP1 TP53BP2 TPM1 TPPP TPR TRA2A TRA2B TRAFD1 TRERF1 TRIM24 TRIM28 TRIM3 TRIM56 TRIM9 TRIOBP TRIP6 TRIT1 TRPM7 TRPS1 TSC2 TSC22D2 TSC22D4 TSHZ3 TTC21B TTC28 TTC7A TTN TTYH3 TUBB4B TUSC2 TUT4 TXLNG U2SURP UACA UBA1 UBE2J1 UBE2Z UBTD1 UCHL3 UHRF2 ULK2 USP13 USP20 USP21 USP24 USP35 USP36 USP42 USP43 USP9X UTP14A UTRN VAMP3 VAMP8 VASP VCL VCPIP1 VGLL4 VIM VIPAS39 VIRMA VPS13D VPS26B WAC WAPL WARS1 WASHC2A WASL WDR11 WDR20 WDR37 WDR77 WFS1 WIPF1 WNK1 WNK3 WRNIP1 WWP2 XPR1 XRCC5 YAP1 YEATS2 YIF1B YTHDC1 YWHAZ ZBTB44 ZBTB46 ZC2HC1A ZC3H12C ZC3H13 ZC3H18 ZC3H4 ZC3H7A ZC3HAV1 ZC3HC1 ZCCHC8 ZDHHC5 ZFC3H1 ZFHX3 ZFP36 ZFP36L1 ZFYVE19 ZKSCAN1 ZKSCAN8 ZMYM3 ZMYND8 ZNF106 ZNF217 ZNF286A ZNF316 ZNF318 ZNF362 ZNF395 ZNF407 ZNF579 ZNF608 ZNF609 ZNF646 ZNF654 ZNF660 ZNF687 ZNF691 ZNF704 ZNF768 ZNF777 ZNF787 ZNRF1 ZNRF2 ZPR1 ZRANB2 ZSCAN21 ZSWIM8 ZYX

Column: jci-135-183513-s182.xlsx-Insulin_regulated_kinases-Table_S7_Substrates_Related_to_Insulin_Regulated_Kinases_FDR_0_25
Genes (25): AKT1 AKT2 AKT3 BRSK1 CAMK1G CHEK2 CIT DCLK1 IKBKB MASTL MELK NIM1K PHKG1 PHKG2 PIM3 PKN1 PKN2 PKN3 RAF1 RPS6KA4 SGK1 SGK3 STK17A STK26 WNK3

Column: jci-135-183513-s183.xlsx-All_Dys_Kinases-Table_S8_Substrates_Related_to_Dysregulated_Kinases_in_T2D_FDR_0_25
Genes (12): AKT2 AKT3 BCKDK CHEK2 PHKG2 ROCK1 ROCK2 STK26 STK32B STK32C TTBK2 WNK3

Column: jci-135-183513-s183.xlsx-All_Dys_Kinases-Unnamed_1
Genes (65): ABI1 ABI2 ACLY AKAP17A AKT1S1 AKT2 AP1AR ARHGEF17 BCL2L14 CARMIL1 CCT2 CEP170 CEP170B COBLL1 CUL4A DOCK7 EDC3 EHBP1L1 EHD2 EIF4B ERBIN FLNC FOXO4 GAB2 GPATCH8 GSK3A HBS1L HPS4 HSPD1 IRS2 KANK1 MAP1B MARK3 METTL1 MINDY1 MYO9B NEK9 OSBPL10 PACS1 PANK2 PANK4 PATL1 PDCD4 PDE3B PEAK1 PFKFB2 PKP4 PLEC PLEKHA4 PLEKHG6 PPP1R3G RAB11FIP3 RALGAPA2 RAP1GAP2 RPS6 RPS6KB1 SDC2 SERHL2 SGTB SLC20A1 TBC1D4 TGFBR2 TSC2 VIPAS39 WASHC2A
